Gene lists read by software from the paper's tables and supplementary files (Rummagene). Names were converted to human gene symbols, whatever the organism studied; row order is not kept.

Genes (20): TCF3, TFAP4, UNG, ZBTB21, H4C1, RAVER1, LDHA, PPP1R12C, TK1, TBC1D9B, LIMA1, NUCLEOLIN, DNTTIP2, NUFIP2, CWF19L2, H1-5, RPTOR, DENR, PLCL1, MAP1A
Column: 41598_2018_36135_MOESM10_ESM.xlsx-DE_phospho_RNA_or_Prot-Gene_name
Caption: phosphorylated proteins were also found differentially expressed at RNA and protein levels (Supplementary File **S9**)  S9

Genes (21): REPS1, DBNL, LCP1, PNN, UBAP2L, STIM1, TMPO, ARHGEF2, OSBPL11, RANBP2, NUCLEOLIN, RPRD2, TP53BP1, LARP1, FKBP15, CAD, SPTAN1, UBXN7, HNRNPU, EDC4, ACIN1
Column: 41598_2018_36135_MOESM10_ESM.xlsx-Intersection_Wojcechowskyj-Gene_name
Caption: phosphorylated proteins were also found differentially expressed at RNA and protein levels (Supplementary File **S9**)  S9

Genes (7): REPS1, DBNL, NUCLEOLIN, FKBP15, ACIN1, RANBP2, PNN
Column: 41598_2018_36135_MOESM10_ESM.xlsx-Validated_Wojcechowskyj-Gene_name
Caption: phosphorylated proteins were also found differentially expressed at RNA and protein levels (Supplementary File **S9**)  S9

Genes (129): SNW1, PPIG, B2M, PPP2R5C, IFI16, DNAJB6, DLGAP4, CASP2, SUMF2, LCP2, RPL7L1, DIMT1, COA7, DCAF1, PLK1, TFAP4, HERC2, SLC29A1, FDFT1, HMGCS1, DOHH, TRIM21, DUSP11, EIF2B4, MOV10, RBM3, LSM14B, PTGES3, ZYX, POLE, TOP1, REPIN1, KIF11, RER1, OSTF1, TP53, GINS3, PPP1R12C, SLC7A1, DDX21, SPAG5, TAF7, RPL7A, MICAL1, RPS6, CHI3L2, TSR1, SH2D1A, TCF12, GTPBP4, BMS1, CDK9, TATDN1, EPB41L2, RPL13, HP1BP3, BIRC5, GTF2E1, SLC30A7, HSPH1, CD4, ITGA4, RABGAP1, LEF1, CCM2, SUN1, ZNF281, CCNT1, ATG7, PUM3, SPAST, MAGT1, SRPRA, GCAT, LGMN, TFDP2, WRNIP1, RAB27A, CD5, EXOSC10, MVK, NUTF2, CTSD, DIAPH1, ATP2B4, PPP2R5A, RPL4, COLGALT1, BORCS6, NUP42, ECD, CD247, RPL18A, ERCC3, MNAT1, PCYT1A, RBM28, DNMT1, RESF1, TOP2B, RPL14, CGGBP1, KIF3A, MED17, SLIRP, RPL35, TSLIG3A, MYCBP2, AKAP8L, MRPL23, RPL18, RPL34, NFKB1, ZGPAT, LDLR, LIG3, SYNE2, RRM2, UNG, ARHGAP15, RPL8, ENDOD1, VPS28, PRKD2, RPL24, VEZF1, PPP2R5D, HEATR1, MRPL46
Column: 41598_2018_36135_MOESM8_ESM.xlsx-Factors_in_literature-Gene_name
Caption: reported in siRNA screens1–3,5,8,16, protein assays6,7,15, or genome-wide analyses9,31 (Supplementary Table S3, Supplementary File **S7**)  S7

Genes (56): BIRC5, B2M, PCYT1A, PPP1R12C, ZYX, CCM2, RER1, ENDOD1, SPAST, CTSD, FDFT1, HERC2, NFKB1, GINS3, EPB41L2, KIF11, PRKD2, NUP42, EIF2B4, PPIG, ARHGAP15, GTF2E1, OSTF1, MNAT1, TRIM21, SPAG5, ATG7, RABGAP1, MED17, SUMF2, CD5, TP53, PTGES3, HSPH1, MVK, CHI3L2, RAB27A, COA7, VPS28, DLGAP4, TSLIG3A, DIAPH1, LCP2, SYNE2, PLK1, GCAT, HMGCS1, NUTF2, RBM3, MOV10, MICAL1, LGMN, SLC30A7, TATDN1, LDLR, ATP2B4
Column: 41598_2018_36135_MOESM8_ESM.xlsx-HDFs_in_literature-Gene_name
Caption: reported in siRNA screens1–3,5,8,16, protein assays6,7,15, or genome-wide analyses9,31 (Supplementary Table S3, Supplementary File **S7**)  S7

Genes (73): CDK9, DIMT1, SLC29A1, DDX21, LIG3, RPS6, DCAF1, VEZF1, TCF12, SNW1, EXOSC10, CCNT1, RPL14, CD4, RPL18A, PPP2R5A, MRPL46, RRM2, DOHH, CGGBP1, RPL4, WRNIP1, HEATR1, ZNF281, TFDP2, ERCC3, CD247, BORCS6, SLIRP, SLC7A1, POLE, TOP1, RPL7L1, RPL13, SUN1, RPL18, RBM28, RPL34, TSR1, LSM14B, PPP2R5C, MYCBP2, SH2D1A, MRPL23, RPL35, KIF3A, TFAP4, DNMT1, DNAJB6, RPL7A, PPP2R5D, UNG, REPIN1, CASP2, ITGA4, MAGT1, SRPRA, LEF1, RPL24, DUSP11, ZGPAT, IFI16, TOP2B, AKAP8L, BMS1, RPL8, COLGALT1, GTPBP4, TAF7, RESF1, ECD, PUM3, HP1BP3
Column: 41598_2018_36135_MOESM8_ESM.xlsx-HIFs_in_literature-Gene_name
Caption: reported in siRNA screens1–3,5,8,16, protein assays6,7,15, or genome-wide analyses9,31 (Supplementary Table S3, Supplementary File **S7**)  S7

Genes (257): ACAD8, NXN, PLGRKT, RAVER1, DDX24, CHAC2, ZBTB21, AAR2, PDP1, EHMT1, MRPL13, MRPS7, EMC7, MIF, NSA2, RPS27L, RRP7A, ASCC3, NCAPG2, HTRA2, WEE1, PDCL3, STK17B, NOP14, DNAJB12, ERC1, VAMP2, GTF3C3, ZNF638, HMMR, HAUS6, DERA, NSUN5, UBE2I, AGPAT5, PIR, CD1E, NME3, UGDH, UTP20, POLM, SLC12A2, UQCRB, CNPY3, MAP2K4, MMAB, ALG1, RNF2, AASDHPPT, GNA15, TSHZ3, RNF168, RNF25, RRP12, VCL, NOB1, NRBF2, ARIH2, KCTD9, NOP2, GNL3L, PRKCI, CLSPN, CDC20, MSMO1, KCTD20, UTRN, RPS13, PARD3, RFC1, NVL, RPS6KB2, AURKA, RRP8, MAP1A, KGD4, SATB1, RBM42, CCNI2, SCFD2, RABGGTA, TRIT1, SLBP, DNTT, UBAP2, TMED7, H1-5, CENPC, TPX2, NOL7, CWF19L2, TMX4, KIF23, RRAGC, GPX1, LYPLA2, FRMD4B, MYO1G, CPSF4, RALY, UBTF, HLTF, MMACHC, LIMA1, DNAJC19, RPL23, DDX54, GMFB, SMAP2, IKBKB, STEEP1, ERCC6L, MTMR3, BPTF, NOC4L, RPL19, CDS2, CDK13, PDPR, DNTTIP2, IDI1, DDX27, FHL1, REXO4, NDUFA11, PNO1, BUB1B, SEMA7A, LRSAM1, RRP1B, AAK1, RPL28, NOTCH3, TTC9C, PLEKHG1, TIGAR, EPM2AIP1, BEND3, PKMYT1, TCF3, COXFA4, CCDC90B, RRN3, TRUB1, UHRF1, BAIAP2, TRIM36, HMGCL, KIFC1, TBC1D9B, CCNA2, NQO2, CDK17, MED18, WDR76, ARHGAP31, LARP4, RPL7, ATP5MG, KLHL11, PCYOX1L, NUMA1, RPS9, MRPS25, RPL37A, INCENP, WDR74, TRIM23, HSPB1, ARHGAP19, C11orf68, ZNF24, TK1, SASS6, CKAP2, DDX56, DTX1, ATP11C, DDX52, SCD5, RPTOR, TCF7, BCOR, MED15, BCHE, MAP1S, RTTN, VAMP7, RLF, GMPPA, CEP41, PTPRF, WRN, RPS8, SMPD3, TACC3, STRBP, SMIM12, NUCB1, DTL, NIFK, TAX1BP3, TFDP1, ZNHIT6, SPC25, FTH1, PES1, WDR46, TRMT10C, SOAT1, NKRF, CDCA2, ZNF318, KANK4, MORF4L1, EXOC8, DYM, KIF21A, MOCS2, COX7A2L, BAZ1B, GCSAM, OSBPL5, PXN, ZNF423, TYMS, NOP53, TOLLIP, UTP14A, GAN, SDAD1, DCAKD, WDR6, PHKA2, TRAPPC10, GLIPR2, BCAS3, SALL2, CA8, GSE1, AS3MT, ERBIN, ZNF574, AKAP8, ITM2C, KCTD12, FRG1, PRC1, SLC25A32, UPRT, SUN2, TRMT61A, KIF20A, SESN2, PPP1R9B, FADS2, DENR
Column: 41598_2018_36135_MOESM8_ESM.xlsx-Factors_not_in_literature-Gene_name
Caption: reported in siRNA screens1–3,5,8,16, protein assays6,7,15, or genome-wide analyses9,31 (Supplementary Table S3, Supplementary File **S7**)  S7

Genes (572): FKBP5, ILKAP, RBM39, RPS6KA3, GIGYF2, HCLS1, SMG9, TTLL12, HIRIP3, LEO1, EEF1D, ZFPM1, SMARCC2, PITPNM2, SEC16A, NRDC, ANAPC1, SSB, RSBN1L, BCOR, OXSR1, TRIM28, NUMA1, ATF7IP, ZMYM2, NELFB, TAGLN2, STAT3, CDK12, PRKCI, CHORDC1, CHD8, RBM6, AP3D1, SRSF2, SMARCA4, ATRX, HCFC1, DKC1, DYNC1LI1, ARHGAP17, HUWE1, SFSWAP, DCP1A, EVL, PSMF1, KPNA2, RBM14, BUD13, CHTF18, RAB3GAP1, SIN3A, PLCL1, ACIN1, VDAC1, SGTA, NOP56, DPYSL2, FBL, CDK13, NELFA, BRD1, TPR, TRAPPC10, MYEF2, TMPO, MFAP1, CDK1, DPF2, PARD3, SYNRG, RPS27, UFD1, ARHGAP15, DDX42, NSUN2, WAPL, ENO1, NUFIP2, TRIM24, LARP4B, BAG6, DBNL, IKZF2, AKAP11, UNC13D, SRSF6, APEH, RBM8A, UBXN7, NOP58, EFTUD2, RRP1B, TBC1D9B, PSMD1, MTA2, SCAF11, TCF12, BAZ1B, PDCD5, PAICS, LRRFIP2, NUP188, SUPT6H, STK26, PGK1, NUCLEOLIN, HSP90AB1, FAM169A, DSTN, RSF1, PRKACB, GTPBP1, TPD52, HNRNPD, TOR1AIP1, CLK3, TERF2IP, CACTIN, EML4, POLD3, NOP2, PGM1, BCL11A, SCAF4, KDM1A, DOCK2, TOP2A, DGCR8, CDC23, SUZ12, PCM1, OGFR, RBM15, MCM3, SETDB1, MED24, KDM2A, CPSF7, MYO18A, ARFGAP2, UBA2, RALY, CCM2, RPS2, USP8, RPLP1, CNOT11, STMN1, INPP5D, NCBP3, TRIM25, RAVER1, WDR44, GAPDH, RBBP6, RIOK1, CTR9, MAP1A, LMNB1, MYCBP2, ASMTL, HDAC7, NSFL1C, SRRM1, RBMX, CLASP2, TP53, ARHGAP45, FNBP1, PCBP1, SUDS3, ZC3H18, LCP1, LUC7L2, ACLY, PTPRC, SF3B2, N4BP1, PPP6R3, RNF113A, CASP7, EFHD2, NFATC2IP, DDX41, SF1, POGZ, MED1, G3BP1, FYB1, MAP1S, IWS1, ARFGEF2, GSK3B, PPP1R12A, HNRNPU, CRTC2, SNRNP70, RANBP2, CHAF1B, BCL11B, IFI16, BICRA, PDE12, ESF1, VRK3, REPS1, G3BP2, TCF3, ARHGAP35, PGM2, PSMD2, PTPN7, TERF2, PCYT1A, WIZ, SPAG9, CDYL, SALL3, YY1, CHD3, EDC4, TLN1, GFPT1, EIF4G1, ELP2, ADD3, NCBP1, WDR77, STRIP1, RAD23B, PAPOLA, SRPK2, PALLD, HMG20A, NIPBL, HSPB1, CDC5L, PDHA1, TSC22D4, ZC3H13, CDC37, MCM2, SUPT5H, RPS6KA1, RCOR1, BCLAF1, LDHA, HACD3, USP39, RPLP2, ZNF318, NUP98, BRD2, DSN1, LARP1, SPTBN1, OTUD5, SLC4A1AP, EIF4G3, PPP1R10, GPATCH8, RPS3, PRKACA, PAK1, AAK1, TFAP4, EIF3F, PBX2, WDR70, ALKBH5, SYAP1, LIG1, SPEN, COPB2, UBAP2L, CTTN, MMACHC, COASY, MAP4, RASAL3, PHF10, TMX1, ZC3H14, CCDC88A, ZBTB21, RNF20, ARHGEF2, EIF5B, CLASP1, AHCTF1, KHSRP, PALM2AKAP2, PI4KB, BOD1L1, TLE3, NCK1, GOLGA4, STK39, SASH3, LARP4, FOXK2, MAP2K1, DBN1, TBC1D15, ABCF1, SSR1, MCM4, RANBP3, MCM3AP, EIF3J, ITPRID2, KPNA3, ARID1A, MORC2, RPRD2, SUMO1, PRKCA, RMDN3, ETV6, PSMA3, DCK, FIP1L1, DCAF1, PPP1R12C, RHOT1, RRM2, NELFE, CWF19L2, LIMA1, USP24, NONO, HNRNPH2, TRIM33, C9orf78, FMNL1, GIT1, SCRIB, ABI1, UNK, DYRK1A, ITGA4, STX18, USO1, MAPK14, TOP2B, PDS5B, FNBP4, DDX47, SAFB, LARP7, RALGAPA1, TBC1D5, TAB1, LSM14A, RTN4, PPP4R2, DNPH1, HNRNPLL, GATAD2B, N4BP2, RBM15B, YRDC, DOCK7, KLC2, EIF2S2, BCR, DYNC1I2, RPRD1B, OSBP, RFTN1, DDX46, ATXN2L, HNRNPK, RPUSD2, NPM1, PATL1, CBFB, ANKRD27, FOXK1, TKT, DIDO1, PUM1, PLCG1, USP1, MYO9B, PRKAR1B, ARAP1, SMARCAD1, DNMT1, BRD8, MIA2, PNN, NRBP1, PRP4K, MTR, TP53BP1, SRRT, UTP18, CDK2, GBF1, PGAM1, H1-5, DENR, BRD3, SRSF11, PSIP1, STRN, USP10, POLR2A, CEP170, H4C1, HDAC4, PPHLN1, HNRNPUL1, MIER1, ANKS1A, CHAMP1, ETS1, EIF3G, CANX, SON, PPFIA1, L3MBTL3, WDCP, MCMBP, NCOR1, RSL1D1, FKBP15, CCNH, SAFB2, RBM33, TSLIG2, UBE2O, SPTAN1, OSBPL11, ADD1, CPSF6, SSRP1, UBXN1, EPRS1, PTK2B, DPM1, EIF4ENIF1, VIRMA, PCBP2, U2AF2, PA2G4, CFL1, CARMIL2, THRAP3, NUP160, ARHGEF18, POLR3E, TOMM70, SLTM, RPS6KB1, ARHGEF7, ZFR, SKIC2, EEF1B2, DDX24, MATR3, HMGCS1, EIF3B, MAD1L1, RBM17, FXR2, MYH10, SATB1, DDX21, MPHOSPH10, PDS5A, CBL, GCSAM, EPS15L1, NCOA5, EZH2, WRAP53, PRPSAP2, PRPF3, MRE11, RPAP1, TFIP11, POLA2, EIF4G2, WDHD1, PRKAR1A, KLC4, HNRNPC, DNAJC5, NBN, SNW1, NAP1L1, DUT, RPTOR, SRRM2, NCAPG, ZNF830, UBR4, EIF2A, KLC1, VPS4B, SF3A1, RABEP1, PAK2, GTF2I, RRAGC, TK1, MARCKSL1, DAXX, MARCKS, CAD, YTHDC1, SF3B1, CHCHD3, SCAF8, DNTTIP2, GSK3A, TOMM22, PBRM1, HSF1, TPI1, MEPCE, CBX5, FLII, PGRMC1, ZMYM4, PWP1, SMC4, XRN2, NHERF1, ARID2, MDC1, RUNX1, USP7, HDAC1, ERCC5, ERBIN, SRPK1, INTS10, SEC31A, BRAF, STIM1, PKM, SRSF9, SNIP1, RB1, CSTF2, PSMC3, LRWD1, PI4K2A, HNRNPH1, SUGP1, PURB, ZMYND8, ZCCHC8, UNG, TRAF2, ENO2, NACA, IGF2BP2, VIM, HNRNPA3, YEATS2, GATAD2A, ESYT2, XPO4, PPIL4, BAP1, CLNS1A, HDAC2
Column: 41598_2018_36135_MOESM2_ESM.xlsx-Ph-protein_normalized_ratios-Phosphoprotein_name
Caption: reads were uniquely mapped to the concatenated human plus HIV reference sequence (Supplementary Table **S1**)  S1

Genes (822): INAFM1, ABCA7, B3GALT4, ADCK5, GIMAP7, TMEM169, SFXN3, BCAR3, ZNF775, HYI, KRABD2, OPTN, GIPR, MERTK, SCG5, EEPD1, ERBB2, ZNF880, NRP1, CXCR5, CD53, STK32C, ZNF597, MCF2L, GPA33, PDLIM7, TRIM2, WIPI1, NTN1, PTP4A3, BAIAP2L2, RGS16, B4GALNT3, CHI3L2, H4C8, SEMA6A, GLT1D1, NPL, NME3, NFKBIL1, HES4, VPS37D, ICA1, IL27RA, ARHGAP31, PCDHB14, NMNAT1, ATP6V1B1, ZNF467, HDAC11, VAMP1, COL9A3, SPATC1L, SPEG, CADM4, ZNF503, BBLN, EGFL7, NAA38, ATP2B2, COL5A2, MICAL2, RAB43, NICOL1, TMEM71, GRHL1, SYNE1, DZIP3, LLGL2, DERL3, KCNJ10, WFIKKN1, TRPC3, CXCR6, RGS1, TLN2, NPM2, TAP1, WFS1, MCHR1, ADCY9, KLHL4, SLC16A8, ID2, PTGER4, ALDH2, ZNF580, GIMAP5, CCR7, KCNMB4, HAPLN3, MT1X, SH3BP5, SLC37A1, CACNA2D2, RAB4B, PTPRJ, ACVR1, SPTSSB, AMZ1, SMAGP, SLC7A7, GLIPR2, C2CD4C, CYP2E1, GAD1, CFAP157, SYTL3, PPP1R16B, TRIM3, SMARCD3, NAALADL2, MST1, GUCY1A2, TIPE2, TTC21A, SMARCA2, MAPT, GLRB, CHN2, CD96, TPST1, TM4SF19, BMPR2, BATF, TSTD1, USP18, NDRG2, FRRS1, PPEF1, ZNF878, ANKRD9, VAMP5, FCGBP, POU2F2, CORO6, RNASE4, SCN2B, COL6A1, IFI27L1, ACBD4, RILPL1, CASZ1, SLC9A9, QSOX1, RELL2, HBEGF, QRICH2, TNXB, SYNGR1, TMEM59L, FOXD2, SERAC1, CFD, TGM5, EGFL8, TLE3, ADSS1, ISM1, PTPRE, RNF125, CAPG, BMP10, MAPK11, NFATC1, C11orf71, HPCAL4, DRP2, NFIX, NLRC5, TMEM160, TSPOAP1, PROS1, PRRT1, RARG, GPR65, ZSWIM9, PLEKHF1, MPZL2, PCDHB2, LARP6, SLC34A1, OXTR, TTC32, OSBPL6, PHACTR2, ATP6V0A4, ARMH4, ADAM11, CLEC11A, ARHGAP33, SNX33, PPOX, HHIP, CAPSL, RNFT2, IL26, KIF5A, PLXNB1, MCC, CELSR2, TLCD3B, SLC44A5, ASGR1, TMEM79, SLC35E4, AAK1, SRGAP3, CYP46A1, HDAC9, TAMALIN, SLC25A30, CIMAP3, RRAS, TMEM187, MTSS1, IFI30, CAMK1D, NMB, GPR55, LITAF, PGPEP1L, LAPTM4B, CAMSAP2, LURAP1, SRGAP1, HDAC10, IFI6, RGPD8, MICAL1, ABCC2, DGCR6, ASB16, SNPH, ABCG4, RGS9, RTN4R, LIMS2, PHLDB2, MCRIP1, PIGZ, DHRS3, RTP5, EFCAB13, MUC20, MVK, BTN3A3, RNF152, LSS, FN1, TP53INP2, CD302, SLC30A4, CUBN, DLX1, PTHLH, FZD2, GLIPR1, MESP1, SH3BP1, IZUMO4, RELL1, HS3ST3B1, TMPRSS13, SPRY3, ANXA2, EFNA4, POU6F1, PEX39, SDC3, OLFM2, CHST15, SLC4A9, RNF215, PRR19, OPLAH, ECHDC2, FAM229B, UBA7, SYCE1L, COL16A1, FXYD2, FERMT2, RND1, NEXMIF, TPGS1, SAMD9L, CAMK1, KIAA1217, ISG20, C11orf68, CACNA2D4, PROX1, C3orf18, SAMD10, SPACA9, OSBPL7, TXK, AKR1C1, PGGHG, DLL1, NPEPL1, SCNN1D, ZNF396, FAS, DSP, ENC1, FOXD1, CLOCK, DISP3, RGPD2, SLC67A1, GADD45G, ADAT3, SMIM14, TMEM158, FAHD2B, GAB3, ANK2, OTOF, ATOSB, BCL7C, BAIAP2, KCTD17, ANKRD24, FCHO2, ZNF540, CD248, GBP2, POLD4, HLA-B, ATXN1, DEPDC4, HLA-DQB1, PRX, HR, ABLIM1, FMO4, LIFR, S100A5, TMCC2, HYKK, ARHGAP29, HEYL, TNIK, ZNF469, YPEL3, MAPRE3, IL10RA, UBTD1, MYO1G, PITPNC1, MEI1, ADAM15, PLAU, ABAT, PMP22, KCTD12, COMTD1, RAB15, SLC60A1, TNFRSF13C, RNF168, FOXO1, PCED1A, EPHB1, SLC22A17, MINDY1, KYAT1, TMEM132A, SPATA31H1, PPM1L, RGS12, PXN, CCNO, ITGB4, AMT, PLCB2, LMNTD2, EIF4E3, CHD7, TRIM7, CACNB3, GCAT, KCTD7, PARD3B, CAB39L, DMAC1, SBK1, IL4R, MOSPD3, SAT2, GIMAP4, EFR3B, PCSK4, THBS4, NFKB1, ANKRD34A, CNTNAP1, SYTL1, ITGB7, GFRA3, CHST7, ABLIM2, DNM1, KIAA0513, PITX1, RGS3, SHC4, IL36A, PDE9A, FGFBP3, GAA, HEY1, CD79A, CERCAM, NBL1, RAP1GAP2, GOLM1, SLC14A2, GNG13, JAML, CPNE7, PLPP3, UST, ALOX12B, DLGAP4, ARHGAP45, IL7R, HABP4, CRELD2, CSAD, PARP14, ADGRA2, PCBP4, MMP11, NBPF15, FBXL15, PRRT4, IGFBP4, SERPINF1, SERPINE1, PLEKHH3, DAB1, ADAMTS13, CCDC159, CACHD1, NOG, CHSY3, YPEL5, TRAF1, PLGLB1, NPB, REX1BD, ASIC3, ABHD4, QPCTL, MMP15, AUTS2, SLC2A12, CLIP2, ETV6, TESC, CDH24, MCF2L2, NPAS1, STX1A, CTSF, HSF4, SQOR, TMEM38A, NHERF2, CAPS, TBC1D2, SIGIRR, H2AC6, ST3GAL1, TRANK1, RTN4RL1, RGPD1, VAV3, TMEM175, FRAS1, C19orf38, VGF, RND2, IFFO2, PHLDA1, PTCH1, BAMBI, RNF144A, C11orf96, GSTM4, RCBTB2, TRAPPC6A, CYTH4, LTB, SLC4A8, TSPAN4, AK9, NTN5, GMIP, RILP, MZT2A, ARSG, SLC16A2, ADIRF, MAP3K7CL, SHFL, SPON1, MYORG, DENND6B, KLHDC8B, FBXL8, IL11RA, KCNK12, REEP2, GZMM, TTC23, LIMA1, ANXA2R, ITGA5, MYH15, LCP2, HSD11B2, HVCN1, IL3RA, PLD3, SLC6A8, LGALS1, BCL9L, CTSV, LIME1, PYROXD2, SLC16A14, IDUA, PPP2R5B, GDF9, ZFYVE28, PIANP, GCNT1, MOB3C, MDK, ATP2B4, RAB3B, SLC41A2, SLC45A1, IGFBP6, ITGB5, PTPRD, ANO9, PRF1, SP9, ALDH1L1, CCDC102B, LACC1, HAS3, TRPV2, SPRY4, TLR5, GIMAP2, ERBB3, GRAMD1C, RGPD3, ATP10D, SLC25A29, KCNIP3, MYO5C, DENND2C, TEX14, ADAM23, SP5, BHLHE23, SLC66A1, RNF182, RENBP, LONRF3, AMIGO1, TNS2, VANGL2, ITM2C, SUSD4, SIGLEC12, PLGRKT, ZCCHC24, GIMAP1, CD52, CBARP, PLXNC1, GSTA4, TNFSF9, CAND2, PDLIM2, STX11, SHC3, GPNMB, TMEM106A, SHROOM2, PLCB1, CAPN5, SCAMP5, TMEM52B, SH2B2, EGR1, DNAJB5, GAL3ST3, ITPKA, RAB30, MEAK7, TRARG1, PMS2, ROGDI, MPZ, NTRK3, NUDT19, CYBA, SHB, NHSL1, ITGA3, IFI35, IFI27L2, BCAS3, ARVCF, CKB, CGN, APOBEC3D, PLXNB3, ID1, SCAND1, S1PR3, RORB, KANK1, ABCA2, UBXN10, ARHGEF11, HIC1, GLYCTK, HID1, S100A4, GIMAP8, LYRM9, EFNB1, GLI3, KCNA6, PLCH1, MBLAC2, LY96, ZDHHC11B, MID1, RHBDL1, RASSF2, ZSWIM5, DHRS1, SMIM29, MVD, GAB2, PHLPP1, MVP, JMJD7-PLA2G4B, ARHGAP10, FLT3LG, BABAM2, HOMER3, SLC16A6, ZYX, SH3BGR, ENDOG, ARHGEF40, CORO2A, TBX18, MAGEE2, CRACR2B, RFNG, KLRG1, BMP1, CTSH, ARRDC3, WWTR1, AHNAK, TSPAN13, TNFRSF14, SEMA6C, SCN3A, PRG2, C17orf58, EID2B, CDKL5, ICAM2, DOC2A, SLC14A1, PLEKHB1, GPRC5C, ABCD1, KALRN, KHK, CYP26A1, TIGD1, SCARF2, YPEL1, CD84, GRIK5, ABHD16B, PWWP2B, PHLDA3, SMTN, GABARAPL1, APLP1, PRR29, TOX2, OSR2, PLA2G4B, NIBAN2, GIMAP6, PKDREJ, TP53I3, PYCARD, DOCK4, CACFD1, NXN, KIFC3, SPIRE1, TGFBR3, HMCN1, PLXDC1, GDPD5, TBX21, FAM171A2, HRH1, PCBD1, ELOVL6, MPP2, FAM227B, ARSA, VMAC, GATA2, SELENON, KIT, PLEKHH1, PLEC, S100A6, RASGRP4, S100A2, TCN2, CCDC74A, C11orf65, IGSF3, TGFA, UPP1, APBA1, MAMLD1, CFP, TUBB2A, ANO8, SPON2, HOXB7, EPHX1, CENPT, GJD3, SHISA2, RGMB, NUDT10, MICA, MST1R, SLC9A3, ZNF608, DRAXIN, GPR17, ARHGAP25, GAS1, CFAP119, TP53I13, ZNF844, TMCC3, SLC66A3, GNG2, PKP1, AVPI1, DUSP5, SMPD1, INPP1, TRIB2, TTLL7, IL2RB, ST6GALNAC4, TTYH3, EME2, SPHK1, LPAR2, NMRK1, BAX, MXRA7, TPM4, CCDC13, GPAT2, BTN2A2, IRF7, LRRC39, PPARG, FURIN, CST3, FZD1, WDR88, MT2A, HCST, TTC7B, F12, ZNF528, PVRIG, TMSB4Y, RGS6, HHAT, TBC1D4, CREB3L3, ATG16L2, GRIP1, ARL5C, NKX6-1, HLA-DOA, DBH, MRC2, SIRT4, NTNG2
Column: 41598_2018_36135_MOESM4_ESM.xlsx-DE_RNA_upregulated-Gene_name
Caption: 133 downregulated phosphorylation sites corresponding to 20 and 100 unique genes, respectively (Supplementary File **S3**)  S3

Genes (268): POLG, RORC, H4C5, PLCL1, NOTCH3, GBE1, MCPH1, CHRNA2, HLF, STAC, RUMY1, JCAD, MKI67, COL15A1, BEND6, SLC29A1, GSDME, TRIM36, FGFR3, TET3, REL, BNIP3L, SLC7A5, P4HA1, ANKRD31, SAMD15, SLC6A19, NIFK, HAGHL, KCTD6, MAL, PTGDR2, RUMY4, ZNF724, ARK2C, IFI16, KDM5B, DOCK1, ASNS, CPNE2, ZKSCAN8, NUFIP2, AEBP1, CFAP126, KRT1, NAA16, THNSL1, HMGCS1, WDR97, CERKL, CA9, H1-2, IL4, SATB1, EFEMP1, H2BC13, ANTKMT, EVPLL, H2AC4, KIRREL1, APBA2, VANGL1, VDAC1, THEMIS, DHCR7, DUSP2, FAM81A, C16orf89, ARHGEF10, DDIT4, COL4A4, MYO18B, KLF10, HES5, IRS1, SLC2A3, KDM3A, C16orf46, H2BC11, KIF3A, POU2F1, RIPK4, SLFN5, GMNN, LRP4, SLIT1, HSP90AA1, KLF15, CELF1, NEK3, AGPAT5, PXYLP1, SMCHD1, POMK, BEST3, DUSP1, BHLHE40, CXCL3, DNAH11, ATXN1L, UBTF, MKNK2, LARP4, FGFBP2, TMEM107, KMT2A, RCSD1, IPO4, H2BC5, DNMBP, ADORA2A, PDK1, IGFBP2, UNG, IL17D, PLD6, PDSS1, SOX5, BAHCC1, LCT, RAG1, SSH3, CHIC1, LST1, VKORC1L1, NRN1, TMPPE, NINJ2, SCG2, ARHGAP23, TSHR, OR10T2, SLC6A18, FYRD1, SH2D1A, CCNA2, NLN, GSE1, USF3, POU3F2, WDR43, IRAG2, DDX21, ZNF525, EXPH5, STAG2, GNA15, FOXN2, KCNJ14, RTN4RL2, TENM1, MEIOC, CENPF, HSPE1, B3GALNT2, NR1D2, MTF1, GRK3, NPM1, SMCR8, ZDHHC20, BBC3, TAB2, CALN1, EXD3, TFAP4, PGK1, TGFBR1, TINAGL1, CCNB1, LDHA, CDHR1, UTP25, DRC8, TCAF2, HABP2, JPH1, PLAG1, ZFP36L2, GID4, H3C2, ITGA6, SLC7A11, ANKRD37, ZC3HAV1L, SLC16A7, ALDOC, PAICS, UNC93B1, PFDN4, MYC, CYP2U1, ITGA4, EGLN3, EIF3E, RAPGEF5, GTF2A1, CCNI2, TLE1, HSPD1, TAF1D, IKZF3, ZNF121, TAOK1, CAMKK1, CCDC78, NT5M, KCNAB2, ODC1, HMGA1, HYCC2, H2AC13, RLF, H1-4, RUBCNL, HMGA2, MAFK, SCD, CDK6, C1QBP, LIG4, CEP128, NEDD9, H3C10, RRM2, WASF3, DDN, DLX4, ADM, NSMF, MINDY2, PMAIP1, NUCLEOLIN, GLB1L2, ZBTB46, LRCH1, WT1, GRAP2, PUS7, RUMY3, H1-3, ZNF160, SERINC5, AIF1, CNKSR1, RPL22L1, S100A11, IL32, GCSAM, LY6E, PTPN12, MROH6, KCNG3, UHRF1, RFESD, CFTR, JAZF1, PROSER3, H1-5, SKIL, KIF20A, STRA6, SMPD3, VEGFA, RAG2, PRR11, PFKFB4, SCN9A
Column: 41598_2018_36135_MOESM4_ESM.xlsx-DE_RNA_downregulated-Gene_name
Caption: 133 downregulated phosphorylation sites corresponding to 20 and 100 unique genes, respectively (Supplementary File **S3**)  S3

Genes (194): IKBKB, HTRA2, SMAP2, ATG7, SPAG5, BMP3, EMC7, HSPA1A, KIF23, REXO4, WDR46, HSPH1, TRIM21, PRKCI, MNAT1, ERBIN, NFKB1, FTH1, TATDN1, SLC30A7, RABGAP1, NXN, ITM2C, MED17, WDR6, BPTF, MAP1S, ATP2B4, LIMA1, LCP2, SELENOO, SMIM12, RPTOR, KIFC1, TAX1BP3, SCFD2, SLC12A2, HMMR, SESN2, GMPPA, BIRC5, TMX4, CA8, KCTD20, VAMP7, CDC20, ASCC3, SPC25, CD1E, ZNF318, BAIAP2, RNF2, CDK17, ZYX, ARHGAP15, CHI3L2, ZBTB21, DIAPH1, BEND3, KIF11, ARIH2, NRBF2, KCTD12, TRIM23, INCENP, RBM3, GCAT, DLGAP4, MTMR3, AAR2, DENR, LGMN, MYO1G, SUN2, GINS3, TRAPPC10, LDLR, VCL, DNAJB12, KANK4, TTC9C, BCHE, PRKD2, MVK, DNAJC19, B2M, TACC3, HAUS6, NUTF2, CCDC90B, MOV10, OSTF1, SPAST, MOCS2, MRPL13, TMED7, TSLIG3A, RABGGTA, CDS2, HERC2, NME3, MSMO1, AAK1, UQCRB, HMGCS1, MAP2K4, NQO2, BCAS3, EXOC8, ERCC6L, CD5, MIF, IDI1, RAB27A, GAN, SOAT1, RRAGC, PTGES3, UBE2I, RER1, EIF2B4, PIR, TIGAR, PDPR, BUB1B, GLIPR2, MMAB, FADS2, SYNE2, CPSF4, C11orf68, PPIG, CTSD, EPB41L2, MED15, GTF2E1, LRSAM1, KGD4, SUMF2, COXFA4, CKAP2, PRC1, HMGCL, UTRN, HSPB1, KIF21A, TK1, FRMD4B, PPP1R9B, UGDH, MED18, DERA, DTX1, ENDOD1, ATP11C, PLK1, STEEP1, ATP5MG, STK17B, PDCL3, PHKA2, PCYT1A, EPM2AIP1, AS3MT, ERC1, TP53, NUP42, PLGRKT, MICAL1, NDUFA11, VPS28, CEP41, RNF168, MAP1A, TSHZ3, NVL, PPP1R12C, AURKA, EHMT1, RNF25, CCM2, FHL1, KCTD9, HAUS5, COA7, SCD5, RPS27L, PDP1, FDFT1, GPX1, PXN, SMPD3, LYPLA2, GMFB
Column: 41598_2018_36135_MOESM4_ESM.xlsx-DE_protein_upregulated-Gene_name
Caption: 133 downregulated phosphorylation sites corresponding to 20 and 100 unique genes, respectively (Supplementary File **S3**)  S3

Genes (200): CHAC2, ZNF24, SDAD1, CCNI2, RALY, HEATR1, MRPS25, WRN, KIF3A, DDX27, RPL8, RRP1B, AKAP8, CCNA2, CENPC, RPL28, MMACHC, SALL2, ALG1, RPL18A, RPL19, MYCBP2, LSM14B, PARD3, PPP2R5C, RPS9, TRMT61A, PPP2R5D, UNG, CCNT1, AKAP8L, SATB1, DNAJB6, TFAP4, DCAF1, TCF7, DNTT, NIFK, VAMP2, SRPRA, MORF4L1, NOL7, LEF1, SLBP, RPL14, UBAP2, NKRF, CD247, UHRF1, DDX21, RTTN, IFI16, DOHH, SLC7A1, DDX24, TFDP2, TOLLIP, UBTF, SASS6, TAF7, RPL35, GNL3L, SUN1, RPL23, RPS8, TRIM36, CNPY3, LIG3, RPL34, NCAPG2, TCF12, CASP2, NOP53, BAZ1B, NSUN5, PCYOX1L, RPS6, ZNF281, TOP1, DYM, DUSP11, NOTCH3, RPL7L1, AGPAT5, OSBPL5, COLGALT1, HLTF, TBC1D9B, RRN3, SEMA7A, ZNHIT6, TCF3, DDX54, PPP2R5A, RPL7, ARHGAP31, GNA15, PNO1, TYMS, RPL7A, NUCB1, MAGT1, ITGA4, DNTTIP2, AASDHPPT, ZNF574, CLSPN, SH2D1A, SLC25A32, TPX2, DTL, RRM2, ZGPAT, CWF19L2, H4C1, UPRT, POLE, RPL37A, RPL18, LARP4, ZNF638, TRIT1, TSR1, WDR76, SLIRP, BMS1, TFDP1, POLM, RPS13, GCSAM, NOB1, H3C1, CGGBP1, PES1, TRUB1, RPL24, RBM28, ECD, UTP14A, EXOSC10, ERCC3, RESF1, GSE1, NOP2, RFC1, ITGAM, DNMT1, DDX52, WEE1, DDX56, NSA2, CDK9, WRNIP1, RLF, PTPRF, H1-5, GTF3C3, COX7A2L, ACAD8, TOP2B, DIMT1, RRP8, TRMT10C, VEZF1, REPIN1, CD4, SLC29A1, PLEKHG1, STRBP, CDK13, PUM3, KIF20A, NOC4L, RPL6, MRPL46, HP1BP3, DCAKD, RPL13, NUMA1, NOP14, MRPL23, PKMYT1, BCOR, FRG1, RPS6KB2, BORCS6, ARHGAP19, ZNF423, RRP12, UTP20, RBM42, RPL4, GTPBP4, RAVER1, MRPS7, SNW1, RRP7A, CDCA2, WDR74, KLHL11
Column: 41598_2018_36135_MOESM4_ESM.xlsx-DE_protein_downregulated-Gene_name
Caption: 133 downregulated phosphorylation sites corresponding to 20 and 100 unique genes, respectively (Supplementary File **S3**)  S3

Paper: PMC6338737 (part 1 of 2)
